Paper: PMC11703928
Source: Rummagene, which extracts columns of genes from supplementary tables. Genes are given as human symbols even where the study used another organism, and not in the table's order.

Column: 438_2024_2223_MOESM1_ESM.docx-3-Chr
Genes (6): C2, C9, C4A, C6, C7, C3
